Paper: PMC12222417
Source: Rummagene, which extracts columns of genes from supplementary tables. Genes are given as human symbols even where the study used another organism, and not in the table's order.

Column: 439_2025_2752_MOESM1_ESM.docx-2-Gene; 439_2025_2752_MOESM2_ESM.docx-1-Gene
Genes (28): ALDOA, ASPHD1, C16orf54, CDIPT, CORO1A, DOC2A, FIMP1, GDPD3, HIRIP3, INO80E, KCTD13, KIF22, LOC112694756, MAPK3, MAZ, MVP, PAGR1, PPP4C, PRRT2, QPRT, SEZ6L2, SPN, TAOK2, TBX6, TLCD3B, TMEM219, YPEL3, ZG16

Column: 439_2025_2752_MOESM1_ESM.docx-3-Gene
Genes (7): ALOX12B, CD2AP, LMX1B, NPHS1, NPHS2, NUP93, WT1
